Paper: PMC6985793
Gene lists read by software from the paper's tables and supplementary files (Rummagene). Names were converted to human gene symbols, whatever the organism studied; row order is not kept.

Column: ajpendo.00253.2019.nxml--Abbreviation
Caption: including TaqMan Fast Advanced Master mix and specific primers with catalog numbers listed in **Table 2**  qPCR primers used for analysis of gene expression in liverActin bPEPCKGlut2GKFasnSCD1FoxA2FGF21LepRIGF1IGFBP2
Genes (6): PCK2, GK, IGF1, FGF21, IGFBP2, SCD
